Paper: PMC9634976
Source: Rummagene, which extracts columns of genes from supplementary tables. Genes are given as human symbols even where the study used another organism, and not in the table's order.

Column: mbc-33-ar123.nxml--Primary_antibodies
Caption: goat serum, 1% bovine serum albumin, 0.05% sodium azide. Primary and secondary antibodies (see **Table 2**)  Reagents used in the studyTargetLC3LAMP1AEPCTSLATP6V1FPLA2G15Tau
Genes (6): ATP6V1F, CTSL, LAMP1, LGMN, MAP1LC3A, PLA2G15
